Paper: PMC7729583
Source: Rummagene, which extracts columns of genes from supplementary tables. Genes are given as human symbols even where the study used another organism, and not in the table's order.

Column: ijms-21-09037.nxml--Neurological_Level
Caption: on the association between biomarkers and changes in scale scores between baseline and discharge (**Table 4**)  Spearman’s correlation coefficients between biomarkers and changes in scale scores between baseline and discharge. The heat map is in red for positive correlations and green for negative correlations. The color saturation is proportional to the strength of associations between variablesCTACKIFN-α2IL-13IL-15IL-16IL-18IL-2rαIL-6IL-7IL-8IL-9IP-10MCP-1MIP-1αMIP-1βTNF-αTRAILRANTESBDNFNGF-βGRO-αHGFPDGF-AAPDGF-AB/BBSCFSCGF-βSDF-1αsVCAMNCAMsICAMNSEt-TAUp-TAUPAI-1Cathepsin-DMIFMIGMPO
Genes (6): C4A, C5, CD1A, CD2, CD4, SLC25A5

Column: ijms-21-09037.nxml--Biomarker
Genes (20): BDNF, CCL2, CCL27, CCL5, CXCL10, CXCL9, ENO2, HGF, IL13, IL15, IL18, IL6, IL7, IL9, KITLG, MIF, MPO, NCAM1, SERPINE1, TNFSF10
